Paper: PMC8407071
Source: Rummagene, which extracts columns of genes from supplementary tables. Genes are given as human symbols even where the study used another organism, and not in the table's order.

Column: fcimb-11-715454.nxml--Gene_Name
Caption: and the 69N site of galectin-3-binding protein (LGALS3), in which the glycoform was HexNAc(2)Hex(9) (**Table 2**)  Summary of specific glycosylation modifications in the BCG823 cell line infected with MALT lymphoma-related H. pylori isolatesMTUS1HexNAc(1)Hex(1)NeuAc(1)HNRNPA2B1CANXYBX1PDIA4CTSLLGALS3
Genes (7): CANX CTSL HNRNPA2B1 LGALS3 MTUS1 PDIA4 YBX1
